Gene lists read by software from the paper's tables and supplementary files (Rummagene). Names were converted to human gene symbols, whatever the organism studied; row order is not kept.

Genes (6): SOX9 BGLAP COL2A1 COL10A1 ACAN GAPDH
Column: ar4113.nxml--Gene
Caption: For LightCycler real-time PCR, a master mix of the following reaction components was prepared: **1**  Primer sequencesACANALPCOL10A1COL2A1GAPDHOCRUNX 2SOX9

Paper: PMC3674585
